Gene lists read by software from the paper's tables and supplementary files (Rummagene). Names were converted to human gene symbols, whatever the organism studied; row order is not kept.

Genes (809): RPL35, PPIA, HSPA5, RPL5, HADHA, RPS9, RPN1, ATP5MF, DHX15, RPL27A, EIF4A2, RPS8, ACTG1, RPS3A, HNRNPK, KRT9, OXSR1, EPB41L1, CPT1A, LGALS1, PAFAH1B1, UBE2Z, CCT4, YWHAQ, RTRAF, RPS24, H3-3A, YBX1, PHGDH, ACLY, HMGCS1, PARP1, NONO, TES, NAT10, RPL26L1, GMPPB, RUVBL2, H1-5, RPL9, VPS29, GSTM3, RPS25, RPS3, YIPF5, ARL6IP5, HPRT1, EBP, JUP, DBN1, H4C1, ANXA3, SNRPD1, BAG2, LRPPRC, LMNA, TSLIG3B, VDAC1, TUBB4B, TTN, PDE3A, ZYX, SAE1, PFAS, CORO1B, MEMO1, MTHFD1, ZNF462, DYNC1LI1, MMS19, PPP1R7, RPL31, MYL1, PYCR2, SMC4, VARS1, LARS1, CSE1L, PSMD7, RPS10, METAP1, SLC25A13, HSP90AB1, ECHDC1, SDF2L1, TBL2, CAPZB, PRDX1, PGK1, PDHA1, SLC25A4, RPS19, HADHB, FAF2, PUM3, PDLIM5, ARL1, KAT7, IDH2, ASPH, RPS11, DNPH1, GRHPR, TANGO6, LANCL1, AUP1, XRN2, PIGT, RARS1, AHNAK2, PPP1CB, RAB3GAP2, DDX18, EIF2S2, RHEB, TWF2, RAB14, DYNC1H1, PSMC2, RPS27A, MCM5, RPS23, RPS16, CDC42, RBMX, ACTR3, ALDH1B1, CLTA, ENO1, FEN1, AP1M1, ATP2A2, PSMC5, NDUFA9, NPM1, RPL32, CLTC, ATIC, SPCS2, PFN1, PYCR3, BZW1, CPS1, UMPS, AKR1C2, MYO1B, SRP68, CCT6A, STT3A, DNAJB11, IGF2BP1, YY1, MYH10, TLN2, UQCRC2, VDAC3, FAM120A, ENO3, PELO, UBE2D2, RAN, TPM4, DHX9, SLC7A5, SRPRB, RACK1, FERMT2, LRWD1, BAG3, NUP93, OXCT1, CCZ1, ACOT9, SPCS3, NAA10, KRT19, ARPC3, BLVRA, ACTR2, KRT1, DNAJB4, DIMT1, RPL12, MPRIP, DARS1, EIF3A, EIF4A1, RPL37A, DHFR, RPL15, PRKDC, COPB2, ATP5F1B, PSMC3, CORO1C, EPPK1, DDX19A, FSCN1, PRMT1, HNRNPDL, ATP1A3, NOB1, RPL10, HNRNPH2, MCM2, RPS27, DDX39B, TUBA1C, PRMT5, HNRNPA0, LDHB, RPA1, PCBP1, PMVK, ALB, RPL4, RECQL, CHORDC1, HSPA4, ACACA, DDX6, RPL23, B2M, TPM1, GRWD1, RPS6, SLC25A3, ANXA2, TRAP1, SUPT16H, SF3B1, AK1, PRPS1, ESYT2, RPN2, RAB2A, FBL, CAPG, ERGIC1, ALDH18A1, MCM4, TAGLN2, NRAS, EIF2S3, RPL22, SERPINH1, FLNB, FARSA, HSD17B12, HNRNPAB, RAB35, IMPA2, PDLIM7, TMEM126A, MPG, TMOD3, TUBA4A, AIFM1, RPSA, LONP1, MRPS34, OTUB1, NPEPPS, ARF5, SUCLG1, ZNF622, COASY, VCP, ARMCX2, RPL7A, EEF1D, NARS1, DRG1, ACTN4, DNPEP, CYC1, CAPN2, RPL37, CLU, FHL2, ORC2, AARS1, YWHAZ, KYNU, TCP1, SUCLG2, RFC3, PRDX2, CBS, HNRNPU, UTP4, SLC25A10, IDH1, CLN6, LMAN2L, FLNA, SEC24C, CCT2, PSMD3, HSPB1, GPAA1, LMO7, EIF1AX, IGF2BP3, RPL38, AHNAK, COXFA4, RAB9A, RPL13A, COPG1, IMMT, UQCRC1, HSP90AA1, SBDS, ARPC2, RPL34, SLC16A3, TARDBP, HSPA1L, EPRS1, SDHA, PYCR1, RCC2, WDR1, HNRNPC, SND1, ECHS1, RUVBL1, POLR2E, TIMM50, H2BC21, DPM1, GNL3, GSTK1, RAC1, FDPS, SUCLA2, YTHDF2, CLPP, ACAT1, BSG, DDX39A, HSPH1, ING5, SCAMP3, CFL1, PKM, SH2D4A, ASNS, ARL8B, CD44, ACAT2, CYFIP1, RPL35A, PRPS2, PAICS, ATP5F1C, PDIA6, PDHB, WDR11, PGAM5, PSMD14, PSMD5, NQO1, PFKM, CCT7, PFN2, SURF4, SERPINB5, RPL14, HSPA6, DPYSL2, COLGALT1, LYPLA1, HSPA8, ING4, KRT17, MYO18A, GLUL, RPS18, FKBP4, NAA50, KRT16, ACTA1, MATR3, ETF1, SLC25A5, ABCF2, DMD, PABPC1, PPIH, SEH1L, YWHAG, EIF4A3, ARF4, SRM, XRCC5, SMAD9, KRT7, KRT18, MRPS2, RPS29, SRP14, IDH3B, COPE, ACSL4, RPL30, RPL11, CCDC47, PTGES3, ISG15, PARK7, VIM, EIF2A, RCC1, RPL23A, RPS5, TOMM40, CMPK1, G6PD, PLEC, FLII, DDX17, RAB10, CYB5R1, PRDX6, SLIRP, PCBP2, FASN, SNRPD2, DPYSL3, SEC23A, RPL17, MSN, AP2S1, COPB1, KRT8, LDHA, NIBAN2, MRTO4, EEF1G, MYH9, PPAN, MCM3, NPM3, CDKN2A, MYO1C, GRB2, GCN1, MCM7, RPL10A, ARCN1, HSPA1B, SEC61A1, PPA1, RAD17, HNRNPH1, AHSA1, GNAI2, ARPC1A, GPX8, MRPL14, EP300, KRT2, RAB8A, ELP1, CCT3, NSUN2, NTMT1, SERBP1, SIRT2, CDK1, WARS1, IPO9, FARSB, RTCB, HNRNPUL1, RAB3GAP1, NME1, FAM91A1, ATP5PB, SLC25A24, EIF3C, CAND1, APRT, CALM1, EFTUD2, TTLL12, TARS1, DDX5, KHSRP, ADSL, CBR1, KRT10, TXNL1, NAMPT, SSR4, TALDO1, PAK2, ABCE1, ACOT7, XRCC6, RPL8, SRP9, RPS20, FXR1, BUB3, SAR1B, AHCY, BRD1, ABCF3, SLC25A11, HNRNPD, RAB7A, TMEM33, MAP2K1, CHCHD3, CFL2, CLIC1, EIF3F, TXN, RPA2, HSPD1, UBE2I, DUT, POLE4, YARS1, PPA2, VDAC2, ELAVL1, SFXN1, XPO1, STOML2, CLPTM1L, GMPS, GALK1, CANX, EIF3E, PTGR1, DDOST, STIP1, IPO7, COTL1, FADS2, ACSL3, LMAN2, RPL36A, HDLBP, PLOD1, RPL28, TLN1, RPL6, ARF1, PIGU, PABPC4, NME2, STXBP2, TMED10, TUBB6, TUBG1, NUDC, DDX21, RAB1A, PDCD6IP, ADGRG1, KPNB1, HMGN2, TSFM, AP2A1, ATP5MG, SLC25A1, PYGL, RBM14, USP7, CTNND1, RPL18, PSMD2, TECR, HACD3, MIF, EIF5A2, VAMP7, ZC3HAV1, RPL18A, U2AF1, TPM3, CAD, IDI1, PPME1, FAU, MAT2A, H1-2, H2AC14, RPL26, NUDT12, GDA, TMCO1, PRPF6, EEF2, SC5D, SPIRE1, BRIX1, ATAD3A, MYBBP1A, CAPN1, COPA, HSP90B1, RPS2, RPL13, AP2M1, TUBB, NSDHL, CPNE1, MBOAT7, HNRNPA3, ADRM1, ARPC4, LYPLA2, RDH11, CUL4A, TOMM22, RPL19, SMC2, GART, NUP155, RPL7, PRKACB, BOLA2, SEC11A, STOM, MISP, SLC2A1, NNT, CSNK1A1, ANXA11, RPS17, RPL7L1, TNPO1, RPS15A, RPLP2, DYNLL1, S100A4, NAA15, SEC31A, NEK7, FH, DNAJA1, CTPS1, PGP, PCNA, PHB2, TFRC, RPS26, IMPDH2, DNAJA2, EIF4E, EEF1B2, AP2B1, PLAA, HSPA9, PRDX5, UBE2M, PSMD4, GAPDH, MOAP1, VPS26A, PUF60, EIF2S1, SNRPN, RPS15, TKT, ARPC1B, GNB1, VPS35, HNRNPL, AIMP2, CAPZA1, SLC25A6, MYL6, HNRNPM, PSMG3, EIF3B, TSPO, SNX2, RPL29, SLC3A2, RPLP0, DHCR7, TUFM, MTREX, EIF3M, SMARCA5, AMPD2, MYL6B, HDAC1, PA2G4, CAPZA2, MCM6, PC, STXBP1, EIF3G, ATP5PO, CREBBP, UQCRQ, AGPS, RPL27, ANXA7, ASS1, SFXN3, NOC2L, GSPT2, DDX3X, ACP1, GSR, FADS1, PALLD, PHB1, LMNB1, IARS1, DCD, UGDH, RAB5A, SERPINB6, S100A6, ABHD14B, RPL24, RPS14, TRMT1, PES1, ATP5F1A, DNAJA3, BASP1, RPL21, EIF3I, UBXN1, SEC22B, RPS12, RAB5C, RPL3, ALDOA, GANAB, IDH3G, KRT14, CCT8, PSMA7, SFPQ, RNASEH2A, SSBP1, HNRNPA2B1, CSNK1D, RPS4X, MRI1, MGST1, S100A11, WHRN, PIGK, RRM1, ABCF1, ANXA1, EIF2B1, PDCD6, TRIP13, SSR1, LASP1, RPS7, H2AZ2, RAI14, PFKP, TPM2, RPL36, RPS27L, PMPCB, IDH3A, UBA2, VRK1, POLDIP3, ARPC5, KRT5, RAB6A, IQGAP1, TWF1, TRIP6, SCFD2, RAB21, TRNT1, GNAS, PIGS, DDX1, GFPT1, HSDL2, RHOA, THUMPD1, GSTP1, RAB11A, SRSF3, DSTN, PGD, ACTR1A, DHCR24, HRNR, SPCS1, HEATR5A, CCT5, RAD50, NXF1, RPS13, KPNA2, AGFG1, GAPVD1
Column: 41598_2020_58397_MOESM2_ESM.xlsx-SIRT2_GFP_vs_GFP-Unnamed_1
Caption: analysis from whole cell lysates identified over 600 proteins which co-immunoprecipitated with SIRT2-GFP (Table **S1**)  Table S1

Paper: PMC7010746
